Paper: PMC11579943
Source: Rummagene, which extracts columns of genes from supplementary tables. Genes are given as human symbols even where the study used another organism, and not in the table's order.

Column: JCMM-28-e70193-s001.docx-0-Nearby_Gene; JCMM-28-e70193-s001.docx-3-Gene; JCMM-28-e70193-s001.docx-4-Gene; JCMM-28-e70193-s001.docx-5-Gene; JCMM-28-e70193-s001.docx-6-Gene; and 5 more
Genes (5): PDGFA PDGFB PDGFC PDGFD PDGFRB

Column: JCMM-28-e70193-s001.docx-2-Gene
Genes (6): GAPDH PDGFA PDGFB PDGFC PDGFD PDGFRB
